Paper: PMC8983714 (part 1 of 2)
Source: Rummagene, which extracts columns of genes from supplementary tables. Genes are given as human symbols even where the study used another organism, and not in the table's order.

Column: 41467_2022_29444_MOESM7_ESM.xlsx-Matched_sensitivities-Symbol
Caption: The proteotype protein signatures were also able to effectively categorize 3**4**  Supplementary Data 4
Genes (182): AAR2, ACP1, AHNAK2, AIMP1, ANP32B, ANXA2, ARCN1, ARFGEF1, ARL6IP4, ATAD3A, BCAM, BCAT2, BSG, CBR3, CBX4, CBX8, CCT6A, CDC5L, CELF1, CENPM, CHORDC1, CLDN3, CLIC1, COL6A1, COPS6, CPSF3, CRIP2, DCAF13, DDX54, DHPS, DIDO1, DLST, DNAAF5, DNTTIP2, DSC2, EIF2B2, EIF3H, ENO2, EPM2AIP1, ERI3, EXOSC1, EXOSC2, F11R, FAM170B, FARSA, FN3KRP, G6PD, GANAB, GAPVD1, GAR1, GHDC, GLS, GLYR1, GNA11, GNL2, GTF3C5, GTPBP4, H1-2, H2AC20, H6PD, HARS1, HMGCL, HNRNPAB, HNRNPD, HNRNPDL, HSD17B1, HSPA4, IDE, IMPA1, KCTD12, KHDRBS1, KIFAP3, KMT2A, KRT16, KRT5, KRT8, KRT83, LDLR, LGALS3BP, LGMN, LMAN2, LMBRD1, LRRC4, LSM4, LSM8, LYAR, LYPD3, MAGI1, MAOA, MBD3, MIPEP, MLLT1, MMUT, MTCL2, MVP, MYH14, MYO1D, NARF, NCAPG, NCBP1, NF2, NFATC2IP, NHERF1, NRP2, NSUN2, NUP35, OGDH, OPA3, OSBP, OSBPL7, PAICS, PBLD, PCIF1, PDIA2, PFN1, PGP, PI3, PIGM, PIP5K1A, POLR1F, POLR2E, POLR3F, PPME1, PRAF2, PRDX2, PRKAR1B, PRPF6, PRR15L, PSIP1, PSME3IP1, RFX1, RNF214, RPL21, RPL4, RPS11, RPS6KA1, RRP15, RRS1, RUVBL1, RUVBL2, S100A8, SAP30BP, SART3, SDCBP, SDHA, SEC63, SETD1A, SF1, SGSH, SIN3A, SLC25A4, SLC43A3, SLPI, SMC2, SMU1, SND1, SNRPA1, SNU13, SNX3, SPATS2L, SRP14, SRP72, SRSF6, STK3, TANGO6, TCP1, TIMELESS, TMBIM1, TMEM63A, TMX4, TPRKB, TRIP13, UBE2E3, UGGT1, UPK1B, VPS51, WDR33, WDR35, WDR83, WLS, YEATS4, YRDC

Column: 41467_2022_29444_MOESM6_ESM.xlsx-pY_functional_category-Gene-name-pY_site; 41467_2022_29444_MOESM6_ESM.xlsx-pY_functional_category-Gene-name-pY_site_1; 41467_2022_29444_MOESM6_ESM.xlsx-pY_functional_category-GeneName1; 41467_2022_29444_MOESM4_ESM.xlsx-pY_raw_intensity_Quant-Protein_REF
Caption: kinase signaling is a major hallmark of cancer and represents a major drug target class**3**  Supplementary Data 3
Genes (344): ABCC9, ABL2, ABRAXAS2, ACE2, ACKR3, ACLY, ACTG1, ACTN4, ADAM9, AFAP1L2, AFDN, AHNAK, AKR1C2, AKR1C3, ALOX15, AMOT, ANKS1A, ANXA1, ANXA2, ANXA4, ANXA6, APLP2, ARAP1, ARAP2, ARFGAP2, ARHGAP35, ARHGAP5, ARHGAP9, ARHGEF5, ASXL3, ATP2B1, BAIAP2, BCAR1, BCR, BMX, C11orf52, CAPNS1, CASKIN2, CASS4, CAV2, CAVIN2, CBL, CBLB, CBR1, CCDC6, CCDC88A, CD247, CD46, CDCP1, CDH5, CDK1, CDKL5, CEP170, CEP89, CFL1, CGNL1, CHERP, CILK1, CKAP4, CLDN2, CLDN3, CLTC, CRIP2, CRK, CRKL, CRMP1, CSTB, CTNNA1, CTNND1, CTPS1, CTTN, CXADR, DAB2IP, DAPP1, DCBLD1, DCBLD2, DCTN2, DENND2B, DENND2C, DLG1, DLG3, DNAH1, DOCK1, DOK1, DOK2, DSC2, DSC3, DSG2, DSP, DYRK1A, DYRK3, DYRK4, EEF1A1, EFNB2, EFR3B, EFS, EGFR, EHD4, EMD, EML4, ENO1, EPB41L1, EPHA1, EPHA2, EPHA4, EPHA7, EPS8, EPS8L1, ERBB2, ERBIN, ESYT1, EVPL, F11R, FAM20B, FER, FGD6, FHIT, FLNA, FLNB, FLOT1, FOXP1, FRK, FYB1, FYN, G6PD, GAB1, GAREM1, GCNT2, GDI2, GIT1, GOLGA4, GOLGA5, GPRC5A, GPRC5B, GPRC5C, GRB2, GSE1, GSTP1, HCK, HCLS1, HGS, HP1BP3, HSP90AA1, HSPA1B, IDH1, IFITM3, INPP5D, INPPL1, INSR, IPO5, IQGAP1, IRS2, IRS4, ITGB4, ITSN2, JAK2, JUP, KDR, KIRREL1, KIT, KLC1, KLC2, KRT10, KRT13, KRT14, KRT16, KRT18, KRT19, KRT5, KRT6A, KRT8, LAIR1, LCK, LDHA, LDHB, LDLR, LPP, LRBA, LSR, LTV1, LYN, MAGI1, MAP1B, MAPK1, MAPK12, MAPK13, MAPK15, MAPK7, MAPK9, MAPT, MCEMP1, MPP7, MPZL1, MST1R, MTUS1, MUC1, MVB12A, MX1, MYBPC1, MYCT1, MYH7, MYH9, MYO1E, N4BP3, NCK1, NDUFB10, NEB, NECAP2, NECTIN2, NECTIN4, NEDD9, NFX1, NME5, NOA1, OCIAD1, OCLN, PABPC1, PAG1, PALLD, PALS1, PARD3, PARVB, PCBP2, PCM1, PDGFRB, PDLIM1, PDLIM4, PDLIM5, PDXDC1, PDZK1IP1, PEAK1, PECAM1, PERP, PHLDB2, PIGC, PIK3AP1, PIK3R1, PIK3R2, PILRA, PIN4, PKP1, PKP2, PKP3, PKP4, PLCG1, PLD3, PLEC, PLEKHA5, PLEKHA7, PLEKHS1, POLG, POLR3B, PRAG1, PRICKLE1, PRKCD, PROM1, PRPF31, PRRC2A, PTK2, PTK6, PTPN11, PTPN13, PTPN6, PTPRB, PTPRE, PTPRF, PTPRS, PXN, RAB11FIP5, RAB13, RAB1B, RAB2A, RAB35, RAB8A, RIN1, ROCK2, SACK1A, SACK1B, SARS2, SCAMP3, SCEL, SCP2, SCRIB, SDCBP, SEC16A, SERBP1, SFTPC, SGMS2, SH2D3C, SHANK2, SHB, SHC1, SHC2, SIRPA, SKAP2, SLAMF1, SLC25A6, SLC38A2, SLC39A10, SLC43A1, SOD2, SPART, SPRED1, SRCIN1, SRP14, STAP2, STX4, SYK, TAMALIN, TBCB, TCP1, TEX2, TGFB1I1, TJP2, TLN2, TMC5, TMEM192, TNK2, TNS1, TNS2, TNS3, TOP1, TPCN1, TPSD1, TRIM25, TRIM29, TRIOBP, TSPAN3, TTYH2, TXNRD1, TYK2, TYROBP, UBXN6, UMPS, VPS28, VSTM4, WAS, WASL, WWC3, ZC3HAV1, ZFYVE21, ZNF185, ZNF598, ZNF761

Column: 41467_2022_29444_MOESM6_ESM.xlsx-LUAD1_pY_enriched-Symbol
Caption: kinase signaling is a major hallmark of cancer and represents a major drug target class**3**  Supplementary Data 3
Genes (22): ACTA2, AFAP1L2, ANXA2, ARHGEF5, C11orf52, CAV1, CD84, FCER1G, IFITM3, MUC1, PAG1, PDLIM5, PIK3R1, PLA2G4A, PRKCD, RAB13, SHB, SKAP2, TBCB, TNS1, TTN, VASP

Column: 41467_2022_29444_MOESM6_ESM.xlsx-LUAD1_pY_enriched-Gene_Symbol_-_human_HUGO_HGNC_Entrez_Gene_Gene_Symbol_-_mouse_Entrez_Gene
Caption: kinase signaling is a major hallmark of cancer and represents a major drug target class**3**  Supplementary Data 3
Genes (12): AFAP1L2, ARHGEF5, C11orf52, MUC1, PAG1, PDLIM5, PIK3R1, PRKCD, RAB13, SHB, TBCB, TNS1

Column: 41467_2022_29444_MOESM6_ESM.xlsx-LUAD2_pY_enriched-Symbol
Caption: kinase signaling is a major hallmark of cancer and represents a major drug target class**3**  Supplementary Data 3
Genes (19): ACTA2, AHNAK, C11orf52, CBL, CKM, ERBB2, MYH4, MYH7, PGAM2, PGM1, PIK3AP1, PKP3, PTPN11, RAB1B, RPS10, TLN1, TNK2, TTN, VCL

Column: 41467_2022_29444_MOESM6_ESM.xlsx-LUAD3_pY_enriched-Symbol
Caption: kinase signaling is a major hallmark of cancer and represents a major drug target class**3**  Supplementary Data 3
Genes (28): ANXA2, ANXA5, ARHGEF5, CAV1, CD84, CFL1, EGFR, EPS8, ESYT1, FCER1G, FYB1, ITSN2, JAK1, LSR, LYN, MYH4, PAG1, PIK3R1, PKP3, PLA2G4A, PRKCD, PTPN11, PTPN6, PYGM, SHB, SHC1, TBCB, TNS1

Column: 41467_2022_29444_MOESM6_ESM.xlsx-LUAD3_pY_enriched-Gene_Symbol_-_human_HUGO_HGNC_Entrez_Gene_Gene_Symbol_-_rat_Entrez_Gene
Caption: kinase signaling is a major hallmark of cancer and represents a major drug target class**3**  Supplementary Data 3
Genes (16): ARHGEF5, CFL1, EGFR, EPS8, ESYT1, ITSN2, LSR, LYN, PAG1, PIK3R1, PKP3, PTPN11, SHB, SHC1, TBCB, TNS1

Column: 41467_2022_29444_MOESM6_ESM.xlsx-LUSC1vsLUSC2_pY_enriched-Symbol
Caption: kinase signaling is a major hallmark of cancer and represents a major drug target class**3**  Supplementary Data 3
Genes (8): ANXA2, CDCP1, CDH5, LSR, PDLIM5, PKP1, PTPN11, TLN1

Column: 41467_2022_29444_MOESM6_ESM.xlsx-LUSC1vsLUSC2_pY_enriched-Gene_Symbol_-_human_HUGO_HGNC_Entrez_Gene_Gene_Symbol_-_mouse_Entrez_Gene
Caption: kinase signaling is a major hallmark of cancer and represents a major drug target class**3**  Supplementary Data 3
Genes (6): ANXA2, CDCP1, LSR, PDLIM5, PKP1, PTPN11

Column: 41467_2022_29444_MOESM5_ESM.xlsx-LUSC_vs_LUAD_Proteome-Gene_Name; 41467_2022_29444_MOESM5_ESM.xlsx-LUSC_vs_LUAD_Proteome-HGNC
Caption: Supporting that our data captures accurate proteomic signatures of histology34, markers of LUAD, TTF-1 (NKX**2**)  Supplementary Data 2
Genes (366): A2ML1, ABCC3, ACAA2, ACAP2, ACBD5, ACO1, ACOT9, ACSF2, ACSL5, ACY1, ADGRE5, ADH7, AGR2, AGR3, AHCYL2, AK1, ALDH1A1, ALDH1L1, ALDH3B1, ALDH7A1, ALOX15, ALPL, ANTXR2, ANXA11, ANXA3, ANXA8, ANXA8L1, ARF4, ARFIP1, ARHGAP12, ARHGDIB, ARL6IP5, ARPC1A, ASL, ATP11A, ATP1B3, AVL9, BCL2L1, BDH1, C1orf116, CA12, CA13, CALML3, CANT1, CAPG, CAPN2, CASK, CASP8, CBR3, CD151, CD2AP, CD55, CD63, CD9, CDA, CEACAM5, CEACAM6, CEMIP2, CEP131, CERS2, CES1, CES2, CFL2, CGN, CIAO2B, CIB1, CKMT1A, CLCA2, CLIC1, CNDP2, CNTN1, COBLL1, COL4A1, COL7A1, COXFA4L3, CPM, CPS1, CRAT, CROCC, CRYAB, CRYZ, CSNK1A1, CSTA, CTSA, CTSS, CYB5R2, CYP2S1, DCAF1, DCUN1D1, DDAH1, DDX60L, DIP2B, DLG1, DNAAF5, DPP4, DPY19L1, DSC2, DSC3, DSG3, DSP, EIF4A2, ENOSF1, EPS8L2, ERGIC1, ERMP1, ESYT2, EZR, FABP5, FAM114A1, FAM162A, FAM170B, FAM177A1, FAT2, FBLN1, FBP1, FCHO2, FERMT1, FGFBP1, FHOD1, FN3K, FOLR1, FUCA1, FXR1, FXYD3, GALE, GALK1, GALM, GALNT12, GALNT4, GBP6, GBP7, GCC2, GDAP1, GFPT1, GLB1, GLRX, GM2A, GMPPA, GMPPB, GNPNAT1, GNS, GOLM1, GPC1, GPNMB, GPRC5A, GPX2, GSTA1, GSTA4, GSTM1, GSTM2, GSTM3, GSTM4, GUSB, H1-3, HERC1, HMGCS1, HNMT, HPCAL1, HSD17B11, HSPB1, ICAM1, IGFBP5, IL1RN, INPP4B, IRF6, ITGA3, IVL, JAG1, JUP, KIF13B, KRT13, KRT14, KRT15, KRT16, KRT17, KRT18, KRT3, KRT5, KRT6A, KRT6B, KRT7, KRT75, KRT83, LASP1, LGALS3, LGALS7B, LGMN, LIMCH1, LLGL2, LMO7, LPCAT1, LPIN2, LRATD2, LRBA, LSP1, LYPD3, MAGEA4, MAP1S, MAPKAPK3, MARCKS, MBTPS1, MCU, MET, MGLL, MGST1, MICALL1, MICU1, MICU2, MISP, MLPH, MME, MMP1, MOCOS, MPRIP, MROH1, MSLN, MUC1, MUC13, MUC5AC, MUC5B, MVP, MYO5C, MYOF, NAGLU, NAPSA, NDRG2, NECTIN1, NHERF2, NHSL1, NKX2-1, NMNAT3, NNMT, NOL3, NPEPPS, NRP1, NT5E, OCIAD2, OCLN, PAPSS2, PARL, PARP4, PCBD1, PDK3, PDXDC1, PDXK, PEDS1, PFN2, PGM1, PHGDH, PHPT1, PI3, PKP1, PLAUR, PLIN3, PMM2, PON2, PON3, PPP1R14C, PPP1R7, PRDX3, PRKAR2A, PTER, PTGFRN, PTPRE, PUDP, PYCR1, QPRT, QSOX1, RAB27A, RAB34, RALB, RAPH1, RASA1, RBM47, RBMS2, RBP1, RCC2, RHOF, RNF213, RUFY1, S100A13, S100A2, S100A4, S100A6, S100A7, S100A8, S100A9, SACK1B, SACK1F, SCAMP4, SDC1, SEC23IP, SEC24A, SEC31A, SELENBP1, SERPINA1, SERPINB1, SERPINB13, SERPINB2, SERPINB3, SERPINB4, SERPINB5, SERPINB6, SFXN3, SH2D4A, SH3BP1, SH3KBP1, SHROOM1, SHTN1, SIGIRR, SLC16A1, SLC1A4, SLC2A1, SLC34A2, SMPDL3B, SMURF2, SNCA, SNTB1, SOAT1, SOX2, SPAG1, SPRR1A, SPRR1B, SPRR2D, SPRR3, SRI, STEAP4, STING1, SULT1A4, TCIRG1, TDRKH, TFRC, TGM2, TGM3, TGOLN2, TIMP1, TJP1, TJP3, TMED5, TMEM106B, TMEM115, TMF1, TMLHE, TNS3, TOR1AIP2, TOR4A, TP53I3, TP63, TPD52L1, TRIM29, TRIM65, TUBB3, TWF2, UNC13D, UNC93B1, UPP1, VAMP8, VANGL2, VARS1, VAV2, VIL1, VPS37B, VSNL1, WNT5A, XBP1, XXYLT1

Column: 41467_2022_29444_MOESM5_ESM.xlsx-LUAD1_vs_LUAD_LUAD3_Proteome-ID
Caption: Supporting that our data captures accurate proteomic signatures of histology34, markers of LUAD, TTF-1 (NKX**2**)  Supplementary Data 2
Genes (767): AARS2, ABAT, ABCB8, ABCC4, ABCD3, ABCE1, ABCF2, ABHD11, ABHD2, ACAA1, ACAD8, ACBD3, ACO2, ACOT2, ACOX1, ACP1, ACP2, ACSF2, ACSL1, ACSS1, ADGRF5, ADIRF, ADSS1, AFDN, AGA, AGR2, AGR3, AHCYL1, AHCYL2, AHNAK, AHNAK2, AIFM1, AKR1A1, AKR7A2, AKT1, ALCAM, ALDH18A1, ALDH4A1, ALDH6A1, ALG5, AMPH, ANKFY1, ANXA1, ANXA4, AP1M2, AP2A2, APEX1, APOB, APOD, APPL2, ARAF, ARAP1, ARB2A, ARCN1, ARF3, ARFGAP3, ARFGEF1, ARFGEF2, ARFGEF3, ARFIP2, ARID3B, ARL3, ARRB1, ASAH1, ASL, ASRGL1, ATP1A1, ATP1B1, ATP1B3, ATP2A3, ATP6V0D1, ATP6V1D, ATP8A1, ATP9A, ATPAF2, ATRN, ATXN2L, AUP1, B3GNT9, B4GALT5, BACC1, BAG2, BAG3, BCAM, BCAR3, BCAT2, BCKDHA, BCKDHB, BCL9L, BCR, BICD2, BOP1, BPNT1, BROX, BSG, BTF3, C1orf116, C1orf56, C3orf52, C8orf33, CACFD1, CACNA2D2, CADPS2, CALB2, CANT1, CAPN13, CASP7, CAV1, CAVIN1, CBX4, CBX8, CCAR2, CCDC124, CD19, CD44, CD55, CD63, CDA, CDC123, CDC50A, CDCP1, CDH17, CDK6, CDV3, CEACAM5, CEACAM6, CEP128, CGN, CHAC2, CHID1, CHMP4B, CHORDC1, CHURC1, CIAO3, CIB1, CIP2A, CIRBP, CKB, CLDN3, CLIC6, CLINT1, CLIP1, CLMN, CLTC, CNIH4, CNNM3, CNOT12, COG1, COG2, COG3, COG4, COG5, COG6, COG7, COG8, COL2A1, COPA, COPB1, COPB2, COPG1, CORO1A, CORO1B, CORO1C, COX4I1, COX5A, COX6C, COX7A2, CP, CPM, CPT2, CRELD1, CRIP2, CRLF1, CRYBG1, CRYL1, CRYM, CTPS2, CTSH, CUL1, CYB5A, CYB5R1, CYBC1, CYP20A1, CYP51A1, DAPK1, DAZAP1, DBT, DDAH1, DDAH2, DDOST, DDX21, DDX39B, DDX54, DEPTOR, DFFB, DHRS7B, DLST, DNAJB1, DNAJB11, DNAJB4, DNAJC11, DNAJC3, DNAJC5, DNASE2, DNMT3A, DNTTIP2, DOP1B, DPF2, DPP3, DPYSL2, DST, DUSP3, DUT, DYNC1LI2, ECH1, ECHS1, EEFSEC, EHBP1, EHD4, EIF1, EIF1AX, EIF3E, EIF4B, EIF4G1, EIF5A, EIF5B, ELAPOR1, ELF3, EML4, ENPP4, EPCAM, EPHA2, EPS8L1, ERBB2, ERGIC1, ERGIC3, ERLEC1, ETF1, ETFDH, EXOC5, EXOSC2, EXOSC6, F10, F12, F2, FAM114A2, FARP1, FAS, FBF1, FBP1, FKBP5, FN3K, FNDC3A, FOLR1, FOSL2, FOXA1, FRK, FSBP, FSCN1, FUCA1, FUCA2, FYCO1, G3BP1, GALNT1, GALNT12, GAMT, GBF1, GCC1, GCC2, GCLM, GDE1, GGCT, GGPS1, GHDC, GK, GLB1, GLOD4, GLT8D1, GLYR1, GMDS, GMPPA, GMPPB, GMPR2, GNS, GOLGB1, GOLM1, GOLPH3, GOLPH3L, GOSR1, GPC1, GPCPD1, GPD1L, GPHRB, GRAMD4, GSDME, GSTO1, GSTP1, GTF3C1, GTF3C5, GTPBP4, GUSB, H1-0, H6PD, HACD3, HACL1, HADH, HADHB, HAGH, HCLS1, HEATR5A, HECTD4, HEXA, HIBCH, HID1, HINT3, HM13, HMGA1, HMGCL, HMOX1, HNMT, HNRNPF, HNRNPUL2, HS2ST1, HSD17B1, HSD17B11, HSD17B4, HSD17B7, HSDL1, HSP90AA1, HSPA4L, HYOU1, IDE, IDH2, IFI16, IFT54, IGFBP2, IMP3, ING1, ING4, INPP5K, IRF2BP1, IRF2BP2, IRGQ, ISCA2, ISOC2, ITFG1, ITFG2, ITGA6, ITPR3, IVD, JTB, KARS1, KCMF1, KCTD5, KHDRBS3, KIAA2013, KIF13B, KIF18B, KIF3B, KLC4, LAMB2, LARP1, LDLR, LEMD2, LGALS3BP, LGMN, LHPP, LIG3, LIMCH1, LLPH, LMAN1, LMAN2, LMBRD1, LMO7, LNPK, LRATD2, LSR, LUC7L3, LUM, LYAR, LYPD3, LYRM4, MACC1, MACROH2A1, MAGT1, MAIP1, MAL2, MAN1A2, MAN2B1, MANBA, MAOA, MAOB, MAP3K2, MAP4, MAP7D1, MAPK3, MAPK9, MAPRE2, MARCKSL1, MATN2, MCCC1, MCEE, MCU, MECP2, METAP2, MFAP4, MGST2, MIA2, MIA3, MICU1, MIPEP, MIS12, MLEC, MLH3, MMUT, MNAT1, MOGS, MPHOSPH6, MRPS28, MRTO4, MT-CO2, MT2A, MTOR, MTUS1, MTX1, MTX2, MUC1, MUC13, MUC4, MUC5AC, MUC5B, MYH14, MYO1D, MYO5C, MYO6, NAA10, NAA50, NAGA, NAGLU, NAPSA, NAT1, NAXD, NAXE, NBEA, NCAPD2, NCAPH, NCKAP1, NDUFA11, NDUFA6, NDUFB9, NDUFS1, NDUFS2, NDUFV1, NDUFV2, NEK7, NENF, NEU1, NEXN, NGDN, NHLRC2, NIFK, NIPSNAP1, NIPSNAP2, NNT, NOB1, NOP16, NOP53, NRP2, NSF, NT5DC2, NUBPL, OCLN, OGDH, OGFOD1, OS9, OSGEP, P2RX4, PADI2, PAFAH1B3, PANK4, PAPOLA, PARP1, PARP2, PBLD, PBXIP1, PCCA, PCCB, PCIF1, PCK2, PCNT, PCYOX1, PDIA4, PDLIM5, PDPK1, PDS5B, PDXDC1, PECAM1, PEX11B, PEX14, PFKFB2, PGAM1, PGM3, PGPEP1, PGRMC1, PHIP, PHPT1, PIGM, PIGS, PIK3C2A, PIP4P1, PLA2G4A, PLEC, PLEKHA1, PLP2, PLS1, POLR1G, PON3, PPIL2, PPM1A, PPM1F, PPM1H, PPP1R13L, PRKAA1, PRKAB1, PRKAG1, PRNP, PRODH, PRR15L, PRUNE1, PSMC1, PSME3IP1, PSMF1, PTPN6, PTRHD1, PYCR1, PYCR2, QSOX1, RAB19, RAB1B, RAB25, RAB2A, RAB2B, RAB3GAP2, RAB4A, RAB4B, RAB5C, RABGGTA, RABL3, RABL6, RALB, RALGAPA1, RALGAPB, RALY, RAP1GAP2, RBBP7, RBBP9, RBM47, RBPMS, RDH11, RDH14, RECQL4, RELN, RERE, RFTN1, RIN1, RINT1, RNASE1, RNASE12, RNASEL, RNASET2, RNF126, RO60, RPL10, RPL12, RPL15, RPL17, RPL19, RPL23, RPL23A, RPL24, RPL26, RPL27, RPL31, RPL32, RPL36, RPN2, RPS10, RPS12, RPS13, RPS14, RPS15A, RPS18, RPS19, RPS23, RPS28, RPS4X, RPS6KA1, RPS7, RPS8, RPSA, RRBP1, RRP15, RSL1D1, RSL24D1, RTN3, RTN4, S100A1, SAMD15, SAMM50, SARS2, SCARB2, SCCPDH, SCFD1, SCIN, SCLY, SCP2, SCYL3, SDF2L1, SDHA, SDHB, SEC13, SEC16A, SEC23B, SEC23IP, SEC24C, SEC24D, SEC31A, SEC63, SEL1L, SELENBP1, SEPHS1, SEPHS2, SERBP1, SERPINB4, SERPINB5, SFN, SGSH, SGSM3, SH3BGRL2, SH3GL1, SHMT1, SHPK, SIGIRR, SIPA1L2, SIPA1L3, SKIC2, SLC12A2, SLC16A1, SLC25A1, SLC25A11, SLC25A13, SLC25A4, SLC2A1, SLC30A9, SLC34A2, SLC35B2, SLC35E1, SLC38A2, SLC39A7, SLC9D1, SLFN5, SMAP1, SMC2, SMC4, SMDT1, SMPDL3B, SNTB1, SNX3, SNX4, SPART, SPRR2F, SRC, SRI, SSH3, STARD10, STARD3NL, STEAP3, STK39, STRN3, STX11, STX12, STX3, STX5, STX6, STXBP1, SUCLG1, SUCLG2, SUOX, SURF2, SYNGR2, TAPBPL, TARDBP, TBC1D24, TFRC, THBS4, THEM6, TJP3, TK1, TLN2, TM7SF2, TM9SF1, TM9SF2, TM9SF3, TM9SF4, TMC4, TMED1, TMED2, TMED4, TMED5, TMED7, TMEM115, TMEM165, TMEM184A, TMEM214, TMEM25, TMEM62, TMEM63A, TMEM9, TMEM97, TMX4, TNS1, TOR1B, TPMT, TPP2, TPRKB, TPSAB1, TRAPPC11, TRAPPC8, TRIM2, TRIM29, TRIM3, TRMT1, TSLIG3C, TSNAX, TSPAN13, TSTD1, TTC38, TTC4, TTLL12, TUBB4A, TUBB6, TXN, TXNDC9, TXNRD2, UBE2E1, UBE2G2, UBQLN1, UBR1, UFL1, USO1, VAMP2, VAPB, VIL1, VKORC1L1, VPS13C, VPS33B, VPS52, VPS53, WDR43, YBX1, ZDHHC13, ZMYM1, ZNF185, ZNF219, ZNF618, ZNF687, ZYX

Column: 41467_2022_29444_MOESM5_ESM.xlsx-LUAD1_vs_LUAD_LUAD3_Proteome-Symbol
Caption: Supporting that our data captures accurate proteomic signatures of histology34, markers of LUAD, TTF-1 (NKX**2**)  Supplementary Data 2
Genes (926): AACS, AAK1, AARS1, AARS2, ABAT, ABCB8, ABCC4, ABCD3, ABCE1, ABCF2, ABHD11, ABHD2, ACAA1, ACAD8, ACBD3, ACO2, ACOT2, ACOX1, ACP1, ACP2, ACSF2, ACSL1, ACSS1, ACTR3, ADAMTS2, ADGRF5, ADIRF, ADPRH, ADSS1, AFDN, AFM, AGA, AGPS, AGR2, AGR3, AGRN, AHCYL1, AHCYL2, AHNAK, AHNAK2, AIFM1, AKR1A1, AKR7A2, AKT1, ALB, ALCAM, ALDH18A1, ALDH4A1, ALDH6A1, ALG5, AMPH, ANKFY1, ANXA1, ANXA4, AP1M2, AP2A2, APBB1IP, APEX1, APOA4, APOB, APOD, APPL2, ARAF, ARAP1, ARB2A, ARCN1, ARF3, ARFGAP1, ARFGAP3, ARFGEF1, ARFGEF2, ARFGEF3, ARFIP2, ARHGEF2, ARID3B, ARL3, ARPC2, ARRB1, ASAH1, ASL, ASNS, ASPH, ASPSCR1, ASRGL1, ATP1A1, ATP1B1, ATP1B3, ATP2A3, ATP5F1D, ATP6V0D1, ATP6V1D, ATP8A1, ATP9A, ATPAF2, ATRN, ATXN2L, AUP1, B3GNT9, B4GALT5, BACC1, BAG2, BAG3, BAX, BCAM, BCAR3, BCAT2, BCKDHA, BCKDHB, BCL9L, BCLAF1, BCR, BICD2, BIN1, BIN2, BOP1, BPNT1, BROX, BSG, BTF3, C1orf116, C1orf56, C3orf52, C8orf33, CACFD1, CACNA2D2, CADPS2, CALB2, CANT1, CAP1, CAPN13, CASP7, CASP8, CAV1, CAVIN1, CBFB, CBX4, CBX8, CCAR2, CCDC124, CCT2, CCT3, CCT5, CD19, CD37, CD38, CD44, CD55, CD63, CD72, CDA, CDC123, CDC50A, CDCP1, CDH17, CDK6, CDV3, CEACAM5, CEACAM6, CEP128, CES1, CGN, CHAC2, CHID1, CHMP4B, CHORDC1, CHURC1, CIAO3, CIB1, CIP2A, CIRBP, CKB, CLDN3, CLIC6, CLINT1, CLIP1, CLMN, CLTC, CNBP, CNIH4, CNNM3, CNOT12, COG1, COG2, COG3, COG4, COG5, COG6, COG7, COG8, COL14A1, COL15A1, COL2A1, COLGALT1, COPA, COPB1, COPB2, COPG1, CORO1A, CORO1B, CORO1C, COX4I1, COX5A, COX6C, COX7A2, CP, CPM, CPN1, CPT2, CREBZF, CRELD1, CRIP2, CRLF1, CRYBG1, CRYL1, CRYM, CTNND1, CTPS1, CTPS2, CTSH, CUL1, CYB5A, CYB5R1, CYBC1, CYP20A1, CYP51A1, DAPK1, DAZAP1, DBT, DDAH1, DDAH2, DDOST, DDX21, DDX39B, DDX54, DEK, DEPTOR, DFFB, DHRS7B, DLST, DNAJB1, DNAJB11, DNAJB4, DNAJC11, DNAJC3, DNAJC5, DNAJC9, DNASE2, DNMT3A, DNTTIP2, DOP1B, DPF2, DPP3, DPYSL2, DST, DUSP3, DUT, DYNC1LI2, DYSF, ECH1, ECHDC3, ECHS1, EEFSEC, EHBP1, EHD4, EIF1, EIF1AX, EIF2B1, EIF3E, EIF4B, EIF4G1, EIF5A, EIF5B, EIF6, ELAPOR1, ELF3, EML4, ENPP4, EPCAM, EPHA2, EPS8L1, ERBB2, ERGIC1, ERGIC3, ERLEC1, ETF1, ETFDH, EXOC5, EXOSC2, EXOSC6, F10, F12, F2, FAM114A2, FARP1, FARSB, FAS, FBP1, FEN1, FKBP4, FKBP5, FN3K, FNBP1, FNDC3A, FOLR1, FOSL2, FOXA1, FRG1, FRK, FSBP, FSCN1, FUCA1, FUCA2, FYCO1, G3BP1, G6PD, GALNT1, GALNT12, GAMT, GBF1, GBP6, GC, GCC1, GCC2, GCLM, GDE1, GFPT2, GGCT, GGPS1, GHDC, GK, GLB1, GLOD4, GLRX3, GLT8D1, GLYR1, GMDS, GMPPA, GMPPB, GMPR2, GNA13, GNAI2, GNS, GOLGB1, GOLM1, GOLPH3, GOLPH3L, GOSR1, GPC1, GPCPD1, GPD1L, GPI, GPKOW, GRAMD4, GRPEL1, GSDMD, GSDME, GSPT1, GSTO1, GSTP1, GTF3C1, GTF3C5, GTPBP4, GUSB, H1-0, H1-2, H1-3, H6PD, HACD3, HACL1, HADH, HADHB, HAGH, HCLS1, HEATR5A, HECTD4, HEXA, HIBCH, HID1, HINT3, HM13, HMGA1, HMGCL, HMOX1, HNMT, HNRNPC, HNRNPF, HNRNPH1, HNRNPL, HNRNPUL2, HP, HS2ST1, HSD17B1, HSD17B11, HSD17B4, HSD17B7, HSDL1, HSP90AA1, HSPA4L, HYOU1, IDE, IDH2, IFI16, IFT54, IGBP1, IGFBP2, IGFBP4, IMP3, ING1, ING4, INPP5D, INPP5K, IRF2BP1, IRF2BP2, IRGQ, ISCA2, ISOC2, ITFG1, ITFG2, ITGA6, ITPR3, IVD, JTB, KARS1, KCMF1, KCTD5, KHDRBS3, KIAA2013, KIF13B, KIF18B, KIF3B, KLC4, KLKB1, LAMA4, LAMB1, LAMB2, LARP1, LDLR, LEMD2, LGALS1, LGALS3BP, LGMN, LHPP, LIG3, LIMCH1, LLPH, LMAN1, LMAN2, LMBRD1, LMO7, LNPK, LRATD2, LSR, LUC7L3, LUM, LYAR, LYPD3, LYRM4, LYRM7, MACC1, MACROH2A1, MAGT1, MAIP1, MAL2, MAN1A2, MAN2B1, MANBA, MAOA, MAOB, MAP1S, MAP2K1, MAP2K3, MAP3K2, MAP4, MAP7D1, MAPK3, MAPK9, MAPRE2, MARCKSL1, MARS1, MATN2, MCCC1, MCEE, MCM3, MCM7, MCU, ME2, MECP2, METAP2, MFAP4, MGST2, MIA2, MIA3, MICU1, MIPEP, MIS12, MLEC, MLH3, MMP14, MMUT, MNAT1, MOGS, MPHOSPH6, MRPS28, MRTO4, MSN, MT-CO2, MT2A, MTHFD1L, MTOR, MTUS1, MTX1, MTX2, MUC1, MUC13, MUC4, MUC5AC, MUC5B, MYBBP1A, MYH14, MYO1D, MYO5C, MYO6, NAA10, NAA50, NACA, NAGA, NAGLU, NAPSA, NAT1, NAXD, NAXE, NBEA, NCAPD2, NCAPH, NCBP1, NCKAP1, NDUFA11, NDUFA13, NDUFA6, NDUFB3, NDUFB7, NDUFB9, NDUFS1, NDUFS2, NDUFS3, NDUFV1, NDUFV2, NEK7, NENF, NEU1, NEXN, NGDN, NHLRC2, NHP2, NIFK, NIPSNAP1, NIPSNAP2, NMT1, NNT, NOB1, NOP16, NOP53, NOP56, NRDC, NRP2, NSF, NT5DC2, NUBPL, NUDT5, OCLN, OGDH, OGFOD1, OGN, OS9, OSGEP, OTULIN, P2RX4, PADI2, PAFAH1B3, PAICS, PALM, PANK4, PAPOLA, PARP1, PARP2, PBLD, PBXIP1, PCCA, PCCB, PCIF1, PCK2, PCNT, PCYOX1, PDIA4, PDLIM5, PDPK1, PDS5B, PDXDC1, PECAM1, PEX11B, PEX14, PFKFB2, PGAM1, PGM3, PGPEP1, PGRMC1, PHIP, PHPT1, PIGK, PIGM, PIGS, PIK3C2A, PIP4P1, PLA2G4A, PLEC, PLEKHA1, PLEKHA2, PLP2, PLS1, PML, PNN, PNP, POLR1G, PON1, PON3, PPIL2, PPM1A, PPM1F, PPM1G, PPM1H, PPP1R13L, PRELP, PRKAA1, PRKAB1, PRKAG1, PRKCA, PRNP, PRR15L, PRUNE1, PSIP1, PSMA6, PSMC1, PSMD12, PSME1, PSME3IP1, PSMF1, PTPN1, PTPN6, PTRHD1, PYCR1, PYCR2, QSOX1, RAB19, RAB1B, RAB25, RAB2A, RAB2B, RAB3GAP2, RAB4A, RAB4B, RAB5C, RABGGTA, RABL3, RABL6, RALB, RALGAPA1, RALGAPB, RALY, RAP1GAP2, RBBP7, RBBP9, RBM47, RBP4, RBPMS, RCSD1, RDH11, RDH14, RDX, RECQL4, REL, RELN, RERE, RFTN1, RIN1, RINT1, RNASE1, RNASE12, RNASEL, RNASET2, RNF126, RNF213, RNF25, RO60, RPL10, RPL12, RPL15, RPL17, RPL19, RPL23, RPL23A, RPL24, RPL26, RPL27, RPL31, RPL32, RPL36, RPL7, RPL9, RPN2, RPS10, RPS12, RPS13, RPS14, RPS15A, RPS18, RPS19, RPS23, RPS28, RPS4X, RPS6KA1, RPS7, RPS8, RPSA, RRBP1, RRP15, RSL1D1, RSL24D1, RTN3, RTN4, S100A1, SAA1, SAMD15, SAMM50, SARNP, SARS1, SARS2, SCARB2, SCCPDH, SCFD1, SCIN, SCLY, SCP2, SCYL3, SDF2L1, SDHA, SDHB, SEC13, SEC16A, SEC23B, SEC23IP, SEC24C, SEC24D, SEC31A, SEC63, SEL1L, SELENBP1, SELENOP, SEPHS1, SEPHS2, SERBP1, SERPINA6, SERPINB4, SERPINB5, SERPINC1, SF3A1, SFN, SFPQ, SGSH, SGSM3, SH3BGRL2, SH3GL1, SHMT1, SHPK, SIGIRR, SIPA1L2, SIPA1L3, SIRPA, SKAP2, SKIC2, SLC12A2, SLC16A1, SLC25A1, SLC25A11, SLC25A13, SLC25A4, SLC2A1, SLC30A9, SLC34A2, SLC35B2, SLC35E1, SLC38A1, SLC38A2, SLC39A7, SLC9D1, SLFN5, SLK, SMAP1, SMARCA5, SMC2, SMC4, SMDT1, SMPDL3B, SND1, SNTB1, SNX3, SNX4, SPART, SPHK2, SPRR2F, SRC, SRI, SSB, SSH3, STARD10, STARD3NL, STAT1, STEAP3, STIP1, STK39, STRN3, STX11, STX12, STX3, STX5, STX6, STXBP1, SUB1, SUCLG1, SUCLG2, SUOX, SURF2, SYNGR2, TALDO1, TAPBPL, TARDBP, TARS1, TBC1D24, TBCD, TFRC, THBS4, THEM6, THEMIS2, TJP3, TK1, TLN2, TM7SF2, TM9SF1, TM9SF2, TM9SF3, TM9SF4, TMC4, TMED1, TMED2, TMED4, TMED5, TMED7, TMEM115, TMEM165, TMEM184A, TMEM214, TMEM25, TMEM62, TMEM63A, TMEM9, TMEM97, TMX4, TNS1, TOR1B, TPD52, TPMT, TPP2, TPRKB, TPT1, TRAPPC11, TRAPPC8, TRIM2, TRIM28, TRIM29, TRIM3, TRIP12, TRMT1, TRMT112, TSLIG3C, TSNAX, TSPAN13, TSTD1, TTC38, TTC4, TTLL12, TTR, TUBB4A, TUBB6, TWF2, TXN, TXNDC9, TXNRD2, UBE2E1, UBE2G2, UBQLN1, UBR1, UCHL3, UFL1, UGGT1, UMPS, USO1, VAMP2, VAPB, VASP, VIL1, VIM, VKORC1L1, VPS13C, VPS33B, VPS52, VPS53, WDR43, YBX1, ZBP1, ZC3HAV1, ZDHHC13, ZMYM1, ZNF185, ZNF219, ZNF618, ZNF687, ZYX

Column: 41467_2022_29444_MOESM5_ESM.xlsx-LUAD2_vs_LUAD1_LUAD3_Proteome-ID
Caption: Supporting that our data captures accurate proteomic signatures of histology34, markers of LUAD, TTF-1 (NKX**2**)  Supplementary Data 2
Genes (425): AAMDC, ABCC1, ACLY, ACO1, ACP2, ACSL4, ACSL5, ADGRE5, AHCYL1, AHCYL2, AKR1B1, AKR1C3, AKT1, ALDH1B1, ALDH3A1, ALPP, ANKFY1, ANKS1A, ANXA8L1, AP1G2, AP1M1, AP2A1, AP2S1, AP3B1, AP3M1, APAF1, APC, ARAF, ARCN1, ARF4, ARFGAP3, ARFGEF1, ARFIP1, ARHGAP12, ARHGAP18, ARHGEF2, ARL2, ARL6IP1, ARRB1, ASCC2, ASCC3, ASL, ASPSCR1, ATG5, ATP9B, ATPAF2, BAG6, BAX, BCKDK, BDH2, BMP2K, BPNT2, CALR, CALU, CAMK1D, CAPN2, CASP6, CCDC134, CD63, CD74, CDC37, CDK4, CEP128, CEP41, CHAMP1, CIAO1, CIAO3, CISD2, CKMT1A, CLCA2, CLIC1, CLIP1, CLTA, CLTC, CLTCL1, CMTR2, CNOT1, CNPY2, COG1, COG4, COG5, COG7, COPA, COPB1, COPB2, COPE, COPG1, COPG2, COPS7B, CORO1A, CPD, CRIP2, CSNK1A1, CSTA, CTBP1, CTHRC1, CTSS, CUL4B, CYB5R3, CYP20A1, CYP4F11, DAZAP1, DBN1, DCTN3, DCTN4, DDAH1, DDAH2, DDOST, DDX41, DGKA, DNAAF4, DNAJC1, DNAJC3, DNM2, DOCK4, DPF2, DPP9, DPY19L1, DPYSL2, DPYSL4, DSC2, DSG3, DSP, DYNC1H1, DYNC1I2, DYNC1LI2, DYNLT1, EDC4, EFTUD2, EIF3K, ELAVL1, EML4, ENO2, EPS15L1, ERLEC1, ESYT1, EXOC7, F8A2, FARP1, FERMT1, FKBP1A, FN3KRP, G3BP2, GAK, GALE, GALK1, GALNT5, GALNT7, GAN, GBF1, GCC2, GCDH, GCLC, GET4, GLG1, GM2A, GMFB, GMPPA, GMPPB, GNA11, GOLGA5, GOLGB1, GOSR2, GTF3C5, H6PD, HEATR5A, HEATR6, HGS, HNRNPF, HNRNPLL, HNRNPM, HNRNPUL2, HS2ST1, HSD17B11, HSP90B1, HYOU1, ICAM1, IL1RN, ING1, IRF6, IVD, JMJD1C, JUP, KCTD12, KHDRBS1, KIAA2013, KIF3B, KIF5B, KLC1, KPNB1, KRT16, KRT17, KRT3, KRT5, KRT6A, KRT8, LGALS3BP, LMAN1, LPCAT1, LRBA, LRRC4, LRRC59, LUC7L3, LYPD3, MAGED2, MAN2A1, MAP1S, MAPK1, MAPK9, MAPRE2, MARCKSL1, MCU, MECP2, MED23, MGAT1, MICAL1, MICAL2, MICU1, MIER1, MLEC, MMUT, MOGS, MPI, MPRIP, MTA1, MTOR, MTUS1, MUS81, MVP, MYDGF, MYH9, MYL12A, MYO9B, NAGA, NAPG, NBEA, NCCRP1, NECAP2, NECTIN4, NEK9, NEU1, NFIC, NHERF2, NKX2-1, NME7, NNT, NPTX1, NRP1, NSF, NT5DC2, NUDCD1, NUMB, NUP85, OCIAD2, ODF2L, OSGEP, P4HA1, P4HB, PACSIN2, PARP4, PCIF1, PCYT2, PDIA4, PDPK1, PEX3, PFN1, PGM2L1, PGM3, PGPEP1, PHYH, PI3, PIR, PKN1, PKN2, PKP1, PLEKHO2, PLIN2, PLOD3, PLXND1, PNPO, POTEI, PPM1A, PPP4R1, PRAF2, PRKAA1, PRKAR1A, PRKCD, PRMT5, PRPS1, PRPSAP2, PRR11, PSMD1, PSMD12, PSMD13, PSME1, PSME2, PTGS1, PTPMT1, PTPN23, PYCR1, PYCR2, RAB11B, RAB27A, RAB2A, RAB2B, RAB34, RAB43, RAB4B, RAB5C, RABGGTA, RABL3, RALY, RAPGEF6, RAVER1, RBM27, RELA, RELN, RFC1, RFX1, RINT1, RNASE4, ROCK1, RPN2, RPS6KA1, S100A14, S100A8, S100A9, SACK1H, SAMD15, SCD, SCFD1, SCP2, SCRN1, SCYL1, SDC1, SDCBP2, SEC13, SEC23A, SEC23IP, SEC24D, SEC31A, SEC63, SEH1L, SEL1L, SERPINB13, SERPINB3, SERPINB4, SERPINB5, SERPINE2, SFN, SHROOM3, SLC12A6, SLC25A4, SLC2A1, SLC2A2, SLC30A7, SLC34A2, SLC35B2, SLC39A7, SLC3A2, SLC7A5, SLFN5, SMDT1, SMTN, SND1, SNTB1, SNX3, SNX4, SNX7, SPATA2, SPATS2L, SPRR3, SRP68, SRXN1, STK39, STX5, SUMF2, SYNJ2, SYTL5, TAB1, TARDBP, TCEA1, TCEAL4, THOC5, TIMP1, TLN1, TM9SF1, TM9SF3, TMED5, TMEM165, TMEM263, TNS3, TPD52L1, TPMT, TPP2, TRIM16, TRIM29, TRIM56, TRIP11, TSPAN6, TTC38, TWF2, TXLNA, TXN, UAP1, UBE2J1, UBE4B, UBL4A, UBR2, UPK1B, USO1, VARS1, VEZF1, VPS45, VPS51, VSTM2L, WDR44, WLS, WNK1, XIAP, YIF1A, YIPF5, YKT6, YWHAH, ZC3H7B

Column: 41467_2022_29444_MOESM5_ESM.xlsx-LUAD2_vs_LUAD1_LUAD3_Proteome-Symbol
Caption: Supporting that our data captures accurate proteomic signatures of histology34, markers of LUAD, TTF-1 (NKX**2**)  Supplementary Data 2
Genes (436): AAMDC, ABCC1, ACLY, ACO1, ACP2, ACSL4, ACSL5, ADGRE5, AHCYL1, AHCYL2, AKR1B1, AKR1C3, AKT1, ALDH1B1, ALDH3A1, ALPP, ANKFY1, ANKS1A, AP1G2, AP1M1, AP2A1, AP2S1, AP3B1, AP3M1, APAF1, APC, ARAF, ARCN1, ARF4, ARFGAP3, ARFGEF1, ARFIP1, ARHGAP12, ARHGAP18, ARHGEF2, ARL2, ARL6IP1, ARRB1, ASCC2, ASCC3, ASL, ASPSCR1, ATG5, ATP9B, ATPAF2, BAG6, BAX, BCKDK, BCL2L13, BDH2, BMP2K, BPNT2, CALR, CALU, CAMK1D, CAPN2, CASP6, CCDC134, CCDC62, CD63, CD74, CDC37, CDK4, CEP128, CEP41, CHAMP1, CIAO1, CIAO3, CISD2, CLCA2, CLIC1, CLIP1, CLTA, CLTC, CLTCL1, CMTR2, CNOT1, CNPY2, COG1, COG4, COG5, COG7, COPA, COPB1, COPB2, COPE, COPG1, COPG2, COPS7B, CORO1A, CPD, CRIP2, CSNK1A1, CSTA, CTBP1, CTHRC1, CTSS, CUL4B, CYB5R3, CYP20A1, CYP4F11, DAZAP1, DBN1, DCTN3, DCTN4, DDAH1, DDAH2, DDOST, DDX41, DGKA, DNAAF4, DNAJC1, DNAJC3, DNM2, DOCK4, DPF2, DPP9, DPY19L1, DPYSL2, DPYSL4, DSC2, DSG3, DSP, DYNC1H1, DYNC1I2, DYNC1LI2, DYNLT1, EDC4, EFTUD2, EIF3K, ELAVL1, EML4, ENO2, EPS15L1, ERLEC1, ESYT1, EXOC7, FARP1, FERMT1, FKBP1A, FN3KRP, G3BP2, GAK, GALE, GALK1, GALNT5, GALNT7, GAN, GBF1, GCC2, GCDH, GCLC, GET4, GLG1, GLTP, GLUL, GM2A, GMFB, GMPPA, GMPPB, GNA11, GOLGA5, GOLGB1, GOSR2, GTF3C5, H6PD, HEATR5A, HEATR6, HGS, HNRNPF, HNRNPLL, HNRNPM, HNRNPUL2, HS2ST1, HSD17B11, HSP90B1, HSPB8, HYOU1, ICAM1, IL1RN, ING1, IRF6, IVD, JMJD1C, JUP, KCTD12, KHDRBS1, KIAA2013, KIF21A, KIF3B, KIF5B, KLC1, KPNB1, KRT16, KRT17, KRT3, KRT5, KRT6A, KRT8, LAMA2, LGALS3BP, LMAN1, LPCAT1, LRBA, LRRC4, LRRC59, LUC7L3, LYAR, LYPD3, MAGED2, MAN2A1, MAP1S, MAPK1, MAPK9, MAPRE2, MARCKSL1, MCU, MECP2, MED23, MGAT1, MICAL1, MICAL2, MICU1, MIER1, MLEC, MMUT, MOB3A, MOGS, MPI, MPRIP, MTA1, MTOR, MTUS1, MUS81, MVP, MYDGF, MYH9, MYL12A, MYO9B, NAGA, NAPG, NBEA, NCCRP1, NECAP2, NECTIN4, NEK9, NEU1, NFIC, NHERF2, NKX2-1, NME7, NNT, NPTX1, NRP1, NSF, NT5DC2, NUDCD1, NUMB, NUP85, OCIAD2, ODF2L, OSGEP, P4HA1, P4HB, PACSIN2, PARP4, PCIF1, PCYT2, PDIA4, PDLIM5, PDPK1, PEX3, PFN1, PGM2L1, PGM3, PGPEP1, PHYH, PI3, PIR, PKN1, PKN2, PKP1, PLEKHO2, PLIN2, PLOD3, PLXND1, PNPO, POTEI, PPM1A, PPP4R1, PRAF2, PRKAA1, PRKAR1A, PRKCD, PRMT5, PRPS1, PRPSAP2, PRR11, PSMD1, PSMD12, PSMD13, PSME1, PSME2, PTGS1, PTPMT1, PTPN23, PYCR1, PYCR2, RAB11B, RAB27A, RAB2A, RAB2B, RAB34, RAB43, RAB4B, RAB5C, RABGGTA, RABL3, RALY, RAPGEF6, RAVER1, RBM27, RDX, RELA, RELN, RFC1, RFX1, RINT1, RNASE4, ROCK1, RPN2, RPS6KA1, S100A14, S100A8, S100A9, SACK1H, SAMD15, SCD, SCFD1, SCP2, SCRN1, SCYL1, SDC1, SDCBP2, SEC13, SEC23A, SEC23IP, SEC24D, SEC31A, SEC63, SEH1L, SEL1L, SERPINA3, SERPINB13, SERPINB3, SERPINB4, SERPINB5, SERPINE2, SFN, SHROOM3, SLC12A6, SLC25A4, SLC2A1, SLC2A2, SLC30A7, SLC34A2, SLC35B2, SLC39A7, SLC3A2, SLC7A5, SLFN5, SMDT1, SMTN, SND1, SNTB1, SNX3, SNX4, SNX7, SPATA2, SPATS2L, SPRR3, SRP68, SRXN1, STK39, STX5, SUMF2, SYNJ2, SYTL5, TAB1, TARDBP, TCEA1, TCEAL4, TESPA1, THOC5, TIMP1, TLN1, TM9SF1, TM9SF3, TMED5, TMEM165, TMEM263, TNS3, TPD52L1, TPMT, TPP2, TRIM16, TRIM29, TRIM56, TRIP11, TSPAN6, TTC38, TWF2, TXLNA, TXN, UAP1, UBE2J1, UBE4B, UBL4A, UBR2, UNC45A, UPK1B, USO1, VARS1, VEZF1, VPS45, VPS51, VSTM2L, WDR44, WLS, WNK1, XIAP, YIF1A, YIPF5, YKT6, YWHAH, ZC3H7B
